Source: Rummagene, which extracts columns of genes from supplementary tables. Genes are given as human symbols even where the study used another organism, and not in the table's order.

Genes (10): CCL20 CXCL1 CXCL10 CXCL2 CXCL9 IL13 IL17A IL18 IL5 IL6
Column: ITXC_55_2501420.nxml-Table_2-Molecule

Paper: PMC12309456
